Source: Rummagene, which extracts columns of genes from supplementary tables. Genes are given as human symbols even where the study used another organism, and not in the table's order.

Genes (5): NR3C2, SERPINE2, WFDC2, MUC16, TCEA1
Column: fonc-14-1381268.nxml-Table_3-Variables

Paper: PMC11250249
